Paper: PMC11372160
Source: Rummagene, which extracts columns of genes from supplementary tables. Genes are given as human symbols even where the study used another organism, and not in the table's order.

Column: 12276_2024_1291_MOESM1_ESM.pdf-1-Unnamed_0
Genes (9): MBP ABR ASAH1 GPR143 GSTP1 PPARGC1A SLC19A2 GCGR NDRG4
